Paper: PMC7154463
Gene lists read by software from the paper's tables and supplementary files (Rummagene). Names were converted to human gene symbols, whatever the organism studied; row order is not kept.

Column: atm-08-05-221.nxml--Gene_symbols
Caption: among ACR vs. non-rejection group. The detailed information of the DEPs was show in **Table S2**  List of DEPs identified by iTRAQ in training setPPBPTUBB1ITGB3AIF1LGP1BBITGA2BPDLIM2COTL1CORO1ARAB11FIP5HBBEFHD1VCAM1PTPRCGMFGSEPT1FCGR3AH2AFYRTN1VASPPLEKHO2STAB2RHOGPALLDITGB4DESPDCD4GLIPR2NRBP1HMOX1NESRAP2BSTX7HLA-DPA1GRB2TAP1FAM49BDYSFFKBP1AH1FXCIRBPPDLIM7ARPC3NCEH1ENDOD1TBXAS1ACLYGSNRPL3ACTG1LGMNSH3BP1CSKRTCARBM4PPT1SH3BGRLLMNB2CAP1SUN2GNAI2CORO1BSRSF2MSNPYCARDPIP4K2ACTSSCNN2STX4ICAM1STXBP2VWA1IMPA1EIF4G2BIN1AP1S1ACTN4AK1PITHD1YWHAQRNF213BLVRACAPZA1PRMT1PDLIM1ATP6V0D1PLCG2TWF2SAMHD1ACTN1MAPRE1SF1RELAATG7FAM129APPP6CSUB1ARHGEF1FAM98BARRB1NAP1L4PSPC1RAB21SFXN3ROCK1CAPGSUPT5HHNRNPA1MAPK1RAB11BSMC3NUP93UBE2IOTUB1NDUFB4DEKFLIIAPI5ACYP2COPS4SMC1AAP3D1ANP32BGNL1DYNC1H1RPS6ENOPH1HDAC1MYO1FHEXAEIF4A3MYL12ANUTF2TPM2NUMA1LGALS9ATP6V1ADDAH2NOP58RUVBL2DYNC1LI1CLTAUBA6PRKAR1AMZB1ACTA2RPL7AMTX2CAPZA2SNX3NFKB1ARHGDIAAP1G1TPD52L2CYP51A1WDFY1KARSEXOC2NCLNTRA2BFARSBACBD3ATP6V1HSNX5CUL2MAPK14FN3KRPNHP2L1PAFAH1B1TRIP10VCPEIF4A1TROVE2BHMTADH1CAPCSFMO4PTMSAGMATALDH1L1ADHFE1AKR1C1IGHG2ADH1BSAT2PGM1ACADSBGYS2MPC2GRHPRDBIUGT2B4CYB5ADMGDHFAHMAOBCYP2B6PBLDGOT2PHGDHRGNHIBCHUGT1A9FMO5DCXRGAMTCYP3A4ALDH6A1SHMT1UGDHTSTXDHCYP3A7ECHS1PSAT1PSMB6MARC2CYP4A11PTGR1GPTECI1REEP6ACSM2BCYP1A2POFUT1VIL1RBKSORM1IGHV4-34AKR1D1ALDH7A1GNMTACAA2NADK2DHRS1STEAP4CARHSP1PCYT2FABP4ACOT13METTL7AALDH3A2PCK2CDH2AK4PEX14SARDHA2MGLYCTKIVDECHDC2PON1HSPE1SULT1A1ARG1ECI2PSMB7AADACCBR1SDHBCRATTXNACADSGSTK1HTATIP2RPS23XYLBPKLRNIT2SEC24DLACTBOLFML1GLRX5ITIH4AK3IGHV3-23NDRG1ASGR1COL3A1SHMT2ACOT1SORDETFDHPRODH2REEP5RMDN2CFH
Genes (284): PDLIM1, CRAT, STX7, NFKB1, NDRG1, GSN, PDCD4, FMO5, VCAM1, POFUT1, SARDH, LMNB2, ITGA2B, RTN1, RAB11B, ORM1, DBI, CORO1B, ARPC3, NAP1L4, TPM2, HTATIP2, SHMT1, RPL3, PTPRC, AKR1C1, MACROH2A1, AADAC, ACOT13, RBKS, CAP1, FABP4, SNX5, RHOG, UGT2B4, CYRIB, CAPZA1, ACTG1, CYP3A4, CSK, COL3A1, PDLIM2, ALDH3A2, MYL12A, AK3, SNX3, COTL1, SDHB, EXOC2, ARHGEF1, RMDN2, AP1G1, SUN2, UBE2I, RAB11FIP5, NDUFB4, PSAT1, GPT, DES, BLVRA, DHRS1, VCP, CDH2, HDAC1, STEAP4, PSMB7, XYLB, FLII, CLTA, STX4, OLFML1, PRKAR1A, TMT1A, LGALS9, RTCA, SRSF2, YWHAQ, SUB1, OTUB1, NUMA1, ACLY, ARRB1, ATP6V1A, ECHDC2, ENDOD1, MAPRE1, REEP6, DYNC1LI1, MZB1, WDFY1, SAMHD1, PLEKHO2, EIF4A3, AK4, PGM1, ITGB4, NIBAN1, PDLIM7, TWF2, DEK, VWA1, PTGR1, MAPK14, STXBP2, FARSB, ECHS1, ACSM2B, MTARC2, CTSS, ACADS, EFHD1, HNRNPA1, GYS2, XDH, PTMS, HBB, VIL1, PITHD1, RELA, NCEH1, AKR1D1, MTX2, AP3D1, ACADSB, GRB2, RPL7A, SULT1A1, RGN, SF1, LGMN, BHMT, STAB2, NUTF2, RBM4, VASP, SMC3, TSLIG3B, PLCG2, AP1S1, ITIH4, DYNC1H1, CYP2B6, PON1, ECI2, ADH1C, SORD, EIF4G2, MYO1F, SEPTIN1, PCK2, HSPE1, PKLR, RAB21, PRODH2, NADK2, MPC2, AGMAT, IVD, TBXAS1, CARHSP1, ACTN4, DCXR, PSMB6, UBA6, ALDH1L1, PEX14, PSPC1, EIF4A1, GNAI2, API5, ROCK1, TPD52L2, PPBP, RPS6, COPS4, FAH, ATP6V1H, SH3BGRL, AIF1L, ATG7, NIT2, GAMT, SEC24D, ICAM1, DYSF, CAPG, HLA-DPA1, UGT1A9, CYP4A11, CYP3A7, FCGR3A, ANP32B, NUP93, FN3KRP, LACTB, TAP1, ASGR1, GRHPR, A2M, ITGB3, DDAH2, RPS23, TST, GP1BB, ACTA2, ACBD3, BIN1, TRIP10, ATP6V0D1, CUL2, ETFDH, RO60, ECI1, GOT2, ADH1B, GNMT, TXN, CYB5A, GNL1, GLYCTK, ACOT1, RNF213, ACTN1, GSTK1, CAPZA2, SNU13, ACAA2, MAOB, RUVBL2, PHGDH, NCLN, SH3BP1, PPT1, UGDH, RAP2B, SUPT5H, SAT2, ADHFE1, SFXN3, AK1, H1-10, GMFG, ACYP2, NOP58, PIP4K2A, CIRBP, FMO4, ALDH7A1, HIBCH, DMGDH, CORO1A, NRBP1, ARG1, KARS1, REEP5, PCYT2, CYP1A2, CBR1, ALDH6A1, IMPA1, CFH, HEXA, ENOPH1, SHMT2, PAFAH1B1, PYCARD, APCS, FKBP1A, MAPK1, GLRX5, GLIPR2, PPP6C, TUBB1, PALLD, HMOX1, PBLD, SMC1A, ARHGDIA, CNN2, CYP51A1, TRA2B, NES, MSN, PRMT1
